Paper: PMC10839876
Source: Rummagene, which extracts columns of genes from supplementary tables. Genes are given as human symbols even where the study used another organism, and not in the table's order.

Column: mmc1.xlsx-PPI-name; mmc1.xlsx-PPI-shared_name
Genes (125): TGFB1 XDH TP53 BCL2 MMP14 P2RX3 PLA2G10 BRD4 S1PR2 VEGFA RARB FGF2 PIK3CA MIF TLR9 APP NR3C1 IRAK1 FABP5 MMP2 GC NFKB1 GSTP1 REN CTSS PIK3CG CXCR2 NOS2 HIF1A MPO PIK3CB CASP3 CFTR P2RY1 TACR2 IL6 PTAFR SRC PARP1 STAT1 CHRM3 TRPC6 NQO1 ITGB2 SERPINE1 CYP1A1 SPHK1 HDAC3 MMP3 MAPK14 HDAC2 TBK1 TRPA1 MAPK9 PRKCB HTR2A RPS6KA5 SLC6A4 F2RL1 VCP GSR TRPV1 ELANE CHRM2 CCR2 CYP1A2 CXCL8 ITGAV P2RY2 F2R C5AR1 CHRNA7 STAT6 PLA2G2A P2RX7 CHRNA3 TRPM8 ITGAL VDR SIRT2 GSTM2 NOS3 TNF MMP13 EGFR NR1I2 EPHB2 STAT3 PPARG PPARA CXCR3 EDNRA MMP12 ALK KLKB1 NOS1 ICAM1 EPAS1 PTGS2 PTGS1 MMP9 ATM SIRT1 PLAU CREBBP EPHX1 MAPK1 ITGB5 HCK PDGFRB PRF1 PTPN1 TRPV4 MMP1 IL2 AHR ACE CHRNA4 PIK3CD KDR CCND1 ADRB2 CXCR1 ADORA2B EDNRB
